Paper: PMC10827220
Source: Rummagene, which extracts columns of genes from supplementary tables. Genes are given as human symbols even where the study used another organism, and not in the table's order.

Column: NIHPP2024.01.18.575273v4-supplement-2.pdf-6-Log_FC
Genes (36): NDUFAF1, NDUFAF6, NDUFAF2, NDUFAB1, NDUFS7, NDUFB2, NDUFS1, NDUFS8, NDUFA3, NDUFAF5, NDUFB9, NDUFA9, NDUFV1, COXFA4, NDUFA5, NDUFS5, NDUFB1, NDUFC2, NDUFA7, NDUFB11, NDUFS6, NDUFA1, NDUFB7, NDUFS2, NDUFB4, NDUFS4, NDUFA10, NDUFA2, NDUFS3, NDUFA12, NDUFA8, NDUFA13, NDUFAF3, NDUFB8, NDUFB3, NDUFAF7

Column: NIHPP2024.01.18.575273v4-supplement-2.pdf-7-NDUFV2
Genes (15): NDUFA10, NDUFB7, NDUFAB1, NDUFS1, NDUFB8, NDUFA2, NDUFA5, NDUFS2, NDUFAF6, NDUFA7, NDUFB2, NDUFS5, NDUFS8, NDUFAF5, NDUFB4
